Gene lists read by software from the paper's tables and supplementary files (Rummagene). Names were converted to human gene symbols, whatever the organism studied; row order is not kept.

Genes (5): GAPDH IL10 IL17A IL6 PARP1
Column: JHE2022-1255674.nxml--Genes
Caption: for PCR amplification, and sequences of primers (Sangon Biotech, Shanghai, China) are displayed in **Table 1**  The primer sequences for qRT-PCR in this studyPARP-1ReverseIL-6IL-10IL-17AGAPDH

Paper: PMC8858042
